Paper: PMC13663237
Gene lists read by software from the paper's tables and supplementary files (Rummagene). Names were converted to human gene symbols, whatever the organism studied; row order is not kept.

Column: v1.xml-Table_1-Participants
Genes (9): C12orf57, C2, C3, C4A, C5, C6, C7, C9, SUPT20H
